Source: Rummagene, which extracts columns of genes from supplementary tables. Genes are given as human symbols even where the study used another organism, and not in the table's order.

Genes (6): BAG6, C6orf47, CLIC1, GPANK1, MSH5, PRB3
Column: viruses-17-00301.nxml-Table_1-Group; viruses-17-00301.nxml-Table_2-Group

Paper: PMC11946549
